Gene lists read by software from the paper's tables and supplementary files (Rummagene). Names were converted to human gene symbols, whatever the organism studied; row order is not kept.

Genes (45): LIPE, LYPLA2, LYPLA1, ABHD4, PRCP, ACOT2, CTSB, CTSA, MGLL, PPT2, ABHD11, APEH, PNPLA6, ACOT1, PAFAH2, DPP8, IAH1, PAFAH1B3, PPME1, PNPLA7, PARL, ABHD5, LYPLAL1, PNPLA8, PLA2G15, CTSD, BCHE, RBBP9, CES1, ABHD6, PNPLA2, FAAH, ESD, LIPA, DPP7, ABHD12, PREPL, FASN, TPP2, PLA2G6, PAFAH1B2, DPP9, ABHD10, PREP, LPL
Column: NIHMS543575-supplement-6.xlsx-ALL_SH-Protein; NIHMS543575-supplement-7.xlsx-ALL_SH-Protein

Genes (24): DPP8, PREP, PPME1, PNPLA6, PAFAH1B3, LPL, LYPLA1, ABHD11, ESD, ACOT1, FASN, PAFAH1B2, LIPE, DPP9, ABHD6, LYPLA2, MGLL, ACOT2, LYPLAL1, CTSA, PRCP, PLA2G15, PREPL, APEH
Column: NIHMS543575-supplement-6.xlsx-ALL_SH_10speccounts-Protein; NIHMS543575-supplement-7.xlsx-ALL_SH_10spectralcounts-Protein

Genes (19): LYPLA2, CTSA, APEH, PRCP, PAFAH1B3, MGLL, ABHD6, DPP8, PREPL, ACOT2, PLA2G15, DPP9, ESD, LIPE, PPME1, FASN, PREP, LYPLA1, LPL
Column: NIHMS543575-supplement-6.xlsx-ALL_SHnormalized_10counts-Protein

Genes (17): PAFAH1B3, DPP8, ESD, PREPL, PREP, MGLL, LIPE, FASN, DPP9, PRCP, ACOT2, ABHD6, LPL, APEH, LYPLA2, PLA2G15, CTSA
Column: NIHMS543575-supplement-7.xlsx-ALL_SHnormalized_10counts-Protein

Paper: PMC3953460
